Paper: PMC9152224
Gene lists read by software from the paper's tables and supplementary files (Rummagene). Names were converted to human gene symbols, whatever the organism studied; row order is not kept.

Column: DataSheet1.docx-13-Gene_ID
Caption: Click here for additional data file
Genes (7): MUS81 SLC39A13 PTPMT1 CNIH2 SLC29A2 NR1H3 PACSIN3

Column: DataSheet1.docx-14-Gene_ID
Caption: Click here for additional data file
Genes (8): PTPMT1 NUP160 ENO3 NR1H3 TMEM184A ZNF232 MAFK GNGT2
